Paper: PMC11143076
Gene lists read by software from the paper's tables and supplementary files (Rummagene). Names were converted to human gene symbols, whatever the organism studied; row order is not kept.

Column: PAMJ-47-116.nxml-Table_1-Mutant_gene
Genes (11): ALK, BRAF, EGFR, ERBB2, KRAS, MET, NTRK1, NTRK2, NTRK3, RET, ROS1
